Paper: PMC8261504 (part 61 of 183)
Source: Rummagene, which extracts columns of genes from supplementary tables. Genes are given as human symbols even where the study used another organism, and not in the table's order.

Column: ADVS-8-2101458-s013.xlsx-S_Table_8_3_GSE21032-Unnamed_151
Caption: Supporting Table 8.3  Click here for additional data file
Genes (587): ABAT, ABCB9, ABCC5, ABCD3, ABHD10, ACOT8, ACOX1, ADAM28, ADRA1B, ADSS1, AFM, AGPAT1, AKR1C2, AKT2, ALAS1, ALB, ALG5, ALK, ALKBH5, AMD1, AMOTL2, ANKRD36, AP1G1, AP3D1, AP4S1, APP, ARHGAP19, ARMC8, ARPP19, ARRDC2, ASAH2B, ASF1B, ASPH, ASS1, ATIC, ATP10D, ATP5MC2, ATP6V0D1, ATP6V1B1, ATXN7L1, AVPR1A, AZIN1, B4GALT6, BAALC, BAG2, BASP1, BCAR3, BCAS2, BCAT1, BCKDHA, BCKDHB, BEX3, BHLHA15, BIN1, BLTP2, BMF, BNIP3, BPNT1, BRD2, BTG3, BTK, BTN2A2, C1QBP, CA9, CALCOCO1, CALD1, CALML4, CAPN3, CASQ2, CAV1, CBX3, CBX5, CCL21, CCL7, CCNG1, CCNL1, CCPG1, CCR5, CCR9, CD22, CD300LF, CD37, CD40, CDC42SE2, CDC6, CDCA3, CDCA7, CDH16, CDK1, CDKN1A, CDKN1B, CDYL2, CEBPD, CENPU, CEP126, CEP57, CFD, CHD7, CHEK1, CHGA, CHMP7, CHRNA1, CISH, CLDN10, CLDN15, CLN8, CLRN1, CMAS, CNPY2, CNPY3, CNTNAP2, COL11A1, COPS6, CORO1B, COX5A, CPE, CPNE1, CPSF4L, CREBRF, CRYAB, CSRNP1, CTH, CTNND1, CTSH, CUL4B, CWF19L2, CXCL12, CXCL8, CYBB, CYP1B1, CYP26A1, CYP4B1, DCUN1D5, DDC, DDIT3, DDX31, DDX52, DENND1A, DENND4A, DEPDC1, DGKK, DIAPH2, DIDO1, DIPK1C, DLG4, DNAJC2, DOLK, DPAGT1, DUSP7, DUSP8, E2F8, EBNA1BP2, ECT2, EDN3, EGLN3, EIF3B, EIF4B, EIF5, EIF5B, ELAVL2, ELMOD2, EMB, ENAH, ENDOD1, ENO2, ENPEP, EPHA2, EPHB6, ERLIN1, ETFB, ETV6, EVI5L, EZR, FABP3, FAM131A, FAM193B, FAM241A, FAM3D, FARP1, FAS, FBL, FBN2, FBXW8, FCGR2A, FCGR2C, FEM1B, FGF13, FGFR1, FGR, FH, FITM1, FLRT2, FOXM1, FST, FXYD6, G3BP1, GAMT, GAREM1, GCNT4, GDF15, GDF6, GHSR, GINS2, GLIPR2, GM2A, GMFG, GOT1, GPER1, GRB14, GRIA3, GRIN2A, GRINA, GSN, GTF2A2, GUK1, H2AZ2, HAS2, HDAC2, HEG1, HELLS, HES6, HEXIM1, HHEX, HIF1A, HIPK1, HIRA, HLA-DMB, HLF, HNF4G, HNRNPA1, HRAS, HSD11B1, HSPA2, HSPA6, HSPA9, HSPB1, IBSP, IER3, IER3IP1, IFNW1, IFRD2, IGDCC4, IGF1, IGFBP3, IGFBP4, IL13RA1, IL17RB, IL1RAP, IL2RG, IL6R, ILRUN, INPP5F, IRF4, IRF8, ISG15, ISL1, ITGAV, ITGB5, ITGBL1, JADE1, JAM3, KCNH2, KCNJ5, KCNMA1, KCNN4, KCTD8, KIF12, KIFAP3, KIFBP, KIFC1, KLF4, KRT18, KRT5, KRT7, KRT86, KYNU, LANCL3, LAPTM5, LARP4, LGALS8, LGMN, LIF, LMNB1, LMO7, LPIN2, LRP3, LRRC57, LTB, LTBP3, LUZP4, LYL1, LYSMD4, MAFF, MAML3, MAN1A1, MAP2K1, MAP2K2, MAP3K3, MAP4K1, MAP4K2, MAPK8IP3, MAPT, MARF1, MBP, MCC, MCTP2, MCTS1, MEAK7, MELK, MLF1, MMP10, MMP14, MORN5, MPO, MRPL12, MSI1, MT2A, MTHFD1, MTHFD2, MTO1, MUC1, MXD1, MYBPC3, MYLIP, MYO1G, NAA15, NAALADL1, NCF2, NDUFA3, NDUFA9, NDUFV3, NEK11, NET1, NEU4, NF1, NFATC1, NFYC, NHERF1, NIBAN1, NIFK, NMT2, NOTCH2, NPLOC4, NPR1, NPR3, NR1H4, NR2C1, NR4A2, NRSN2, NTHL1, NUCLEOLIN, NUDT4, NUP37, NUSAP1, NXPH2, NYNRIN, OAS2, OBSL1, OGT, OR10AG1, OR4B1, OR8A1, ORC4, OSM, OTUD4, OXLD1, P2RX4, PAK1, PCGF3, PCYOX1, PDE4D, PDGFA, PDK1, PDLIM7, PDP2, PGBD5, PGM2, PID1, PKD2L1, PKIB, PLAA, PLAAT4, PLAC1, PLCB4, PLCG2, PLEKHA4, PLEKHH1, PLLP, PNN, POC1A, POLD3, POLD4, POLDIP3, POU5F1, PPARG, PPP1R3B, PPP2R5A, PPP2R5B, PPP3CC, PQBP1, PRG2, PRG4, PRKAR1A, PRNP, PROX1, PRPF38A, PSAP, PSAT1, PSEN1, PSMD12, PSMD13, PSMD5, PSME2, PSPC1, PSRC1, PTEN, PTP4A3, PTX3, PWWP3B, QTGAL, RAB33B, RAB40C, RAC2, RAC3, RAD21, RAD54B, RAE1, RALGPS1, RAPSN, RASAL2, RBM12, RBM14, RBM3, RBM38, RBM47, RBPMS, REEP1, RET, RGCC, RGS1, RIPOR2, RNF144A, RNF7, RPL10L, RPL18, RPS20, RPS21, RPS27A, RPS29, RPS6KA1, RPS9, RPTN, RRP1, RSRC2, RTEL1, RTN4, RUVBL1, S100A1, S100A14, S100A6, S100P, S1PR4, SAC3D1, SAT1, SCCPDH, SCML1, SCNN1A, SDC3, SDF2L1, SECISBP2L, SERBP1, SERPINB2, SERPINB8, SERTAD2, SGCB, SH2B3, SHISA7, SHOC2, SLAMF8, SLBP, SLC10A3, SLC16A1, SLC16A6, SLC25A37, SLC25A5, SLC25A51, SLC26A2, SLC26A4, SLC2A3, SLC2A6, SLC35A4, SLC39A4, SLC39A6, SLC3A1, SLC6A2, SLC9A6, SLCO3A1, SLFN12, SMARCA1, SMARCA5, SMC1B, SMCO4, SMO, SNN, SNRPB, SNX14, SON, SOWAHC, SOX4, SPOCK1, SPRY2, SRP14, SS18, SSB, STEAP3, STK26, STX1A, SULT1A1, SULT1C2, SUN2, SYCP2, TAGLN, TCF25, TCF3, TCTA, TEX261, TFDP1, TFRC, TGM2, THAP12, THOC2, TIRAP, TK1, TMBIM4, TMEM158, TMEM170A, TMEM47, TMEM74, TMOD1, TMSB10, TNFRSF1A, TNFRSF21, TNFSF10, TNPO2, TNRC6B, TNRC6C, TOR1AIP2, TPP2, TPPP2, TRA2B, TSC22D1, TSEN54, TUBA4A, UBA1, UBL5, UCN, UMPS, UPK1B, USP2, VCL, VCP, VCX3A, VILL, VKORC1, VMP1, VSX2, VWA8, VWF, WASF1, WDR54, WIPF1, WIPI1, WNK4, WWTR1, XCL1, YTHDC1, ZBTB11, ZC3H12C, ZFP36L1, ZFTA, ZKSCAN3, ZNF140, ZNF157, ZNF207, ZNF281, ZNF532, ZNF740

Column: ADVS-8-2101458-s013.xlsx-S_Table_8_3_GSE21032-Unnamed_152
Caption: Supporting Table 8.3  Click here for additional data file
Genes (599): ABAT, ABCB1, ABCB10, ABCC1, ABCC10, ABHD11, ABHD2, ABHD8, ABRAXAS2, ACADM, ACAT1, ACSL3, ACTL6B, ADAM19, ADAM22, ADAP2, AEBP1, AIFM1, AK3, AKIRIN1, AKR1C2, ALDH3B2, ALDH6A1, ALG8, ALKBH1, ALPK2, AMPD3, ANLN, AP2M1, APOO, APP, APPBP2, ARF4, ARL14, ARL2BP, ARL5A, ARPC2, ASPSCR1, ATP1A1, ATP5MC2, ATP5MG, ATP6AP1, ATP6AP2, AVL9, AXL, B2M, B3GALNT1, B3GALT6, B4GALNT3, B4GALT1, BAD, BBX, BCAM, BLVRB, BPTF, BRD3OS, BTD, BTF3L4, BTG1, C1GALT1C1, C1RL, CACNG6, CALHM6, CALML4, CAMK2A, CAMK2N1, CAPS, CARD11, CARMIL1, CARNMT1, CAVIN1, CCDC110, CCL22, CCNB1, CCND1, CCNG2, CD109, CD244, CD2AP, CD84, CD86, CDC42EP2, CDC42EP3, CDCA3, CDH12, CDH19, CDK1, CDK4, CDK6, CDKN2C, CDT1, CEACAM5, CELF2, CENPO, CEP170, CFLAR, CHAF1B, CHCHD1, CIITA, CITED2, CLIC1, CLIP1, CNGA1, CNN2, CNR1, CNTROB, COIL, COL1A2, COPE, COPS2, COQ5, COTL1, COX6C, COX7B, CPA3, CRIP1, CRLS1, CSF1R, CSNK1A1, CSTF2, CTSV, CXCR1, CYBA, CYP4B1, DAB2, DACH1, DAPK2, DBF4, DDN, DENND5A, DHCR24, DHRS9, DHX8, DLG3, DMTN, DPP4, DRC1, DST, DUOX1, E2F2, ECM2, EFNA1, EFNB2, EIF4A2, ELK1, ELMO2, ELN, EML3, ENAH, ENPP3, EP300, EPAS1, ERGIC2, ERP29, ESD, F10, F11R, FABP4, FAHD2A, FAM162B, FAM89A, FBXO6, FDXR, FERRY3, FES, FEZ1, FHDC1, FITM1, FOS, FOSL1, FOXP1, FSTL5, FUT2, FYB1, FZD6, GADD45A, GADD45G, GAS1, GASK1B, GATA6, GDF11, GDF15, GDF7, GDPD1, GEM, GET3, GFPT1, GHSR, GJA1, GLI2, GLS, GM2A, GMPPB, GMPS, GNB1, GPC3, GPR32, GPSM2, GRB2, GRHL2, GRIA3, GTF2F2, GTSE1, H2AZ1, H2BC13, H4C2, HBB, HDC, HELLS, HELZ2, HERPUD1, HES1, HGF, HIBCH, HLA-DQA1, HLA-F, HMGB1, HNF4G, HNRNPAB, HOMER2, HSP90AA1, HSPH1, HTR2C, IER5L, IFI16, IFITM1, IFITM3, IFNGR1, IFRD1, IFT57, IGBP1, IGF2R, IL13RA1, IL1R2, IL6, ILF2, ING2, IPO5, ISLR, ITGB1, ITGB2, JARID2, KCNJ6, KCNK7, KDM4C, KDM5C, KHDC4, KIAA0930, KIF18B, KIFC1, KLF5, KLHL23, KLK9, KNTC1, KPNA2, KRT16, LAIR2, LAMA2, LAMB2, LAMC1, LAMP1, LAMP2, LARP1, LGALS3BP, LIFR, LMNB1, LPAR1, LRFN3, LRFN5, LSM14B, LTB4R2, LTBP2, LY6E, LY75, LYZL4, MACROH2A1, MAGEL2, MAN2C1, MAP2K2, MAP7, MAPK3, MAPKAPK3, MBNL2, MBP, MDH1, MDM2, MECOM, MED12, MEIS2, MELK, METTL13, MGAT1, MGAT2, MGLL, MICALL2, MLF2, MLNR, MMP10, MMP15, MN1, MOGAT2, MSN, MTHFD2, MTNR1A, MX1, MXD1, MXRA8, MYBBP1A, MYC, MZB1, N4BP2L2, NACA, NANS, NASP, NATD1, NBPF1, NCAPD2, NCAPH, NDC80, NDUFA7, NDUFB10, NDUFB3, NDUFB5, NEFH, NEFM, NELFE, NEUROG1, NFS1, NGFR, NHERF2, NME1, NME3, NOTCH3, NPC2, NPFFR1, NPR3, NSD3, NUDT12, NUP205, ODC1, OLFM1, OPN3, OR4X2, OR5J2, ORC1, ORC5, ORM1, OSGIN2, OSM, PAIP1, PAX3, PCSK1N, PDE10A, PDZD11, PHC1, PHF5A, PHF8, PHLDA2, PHTF2, PI3, PLAU, PLK2, PLK4, PMP22, POGLUT1, POGLUT2, POLD3, POLQ, POLR1F, POLR3K, PON1, PPM1B, PPP1R12A, PPP2R5C, PPP2R5D, PPP2R5E, PREX1, PRKCA, PRKCSH, PRKCZ, PRPSAP2, PRRG4, PRSS23, PSAT1, PSMA6, PSMD13, PSMD7, PSME1, PTGS2, PTMS, PTP4A1, PTPN13, PTPN4, PTTG1, PWP2, PXDN, RAB26, RAB3B, RAB6A, RABEP1, RABGGTA, RAD1, RAD23B, RAD54B, RAET1L, RAF1, RALGDS, RANBP1, RAP1B, RAP1GAP2, RARA, RASD1, RASGRP3, RASSF4, RBMS1, RBPMS, RCC1, RCN3, REEP5, RESF1, RFC2, RGS16, RGS4, RGS7, RHOBTB2, RIN3, RITA1, RND3, RNF125, RNF19B, ROGDI, RPA3, RPE, RPL18A, RPL36AL, RPS4Y1, RPS6KA6, RRM2, RSAD1, RSAD2, RXYLT1, S100A10, S100A3, S100P, SACK1F, SAMM50, SAT1, SAXO5, SCARB1, SCG3, SDC4, SELP, SEMA6A, SERINC2, SERPINB6, SESN2, SESTD1, SFN, SFT2D2, SGTB, SH3BGRL2, SH3BP4, SHISAL1, SIVA1, SKAP1, SKI, SLA, SLC11A2, SLC14A1, SLC15A3, SLC16A4, SLC17A6, SLC1A4, SLC22A4, SLC25A1, SLC25A37, SLC26A11, SLC29A1, SLC2A5, SLC30A5, SLC38A3, SLC3A2, SLC45A3, SLC46A1, SLC46A3, SLC5A3, SLC6A1, SLCO1B3, SMPD1, SMPDL3B, SNRPA1, SP4, SPATA6, SPEG, SPRR3, SREK1, SRP19, SRSF6, SSX2IP, ST8SIA5, STARD13, STAT1, STBD1, SYBU, SYF2, SYNE1, SYNGR2, SYT11, TACC3, TAF9B, TAOK1, TARBP1, TBC1D31, TBXT, TCF7L1, TCN2, TENT5C, TESC, TET1, TFF1, TGFBR2, TGFBRAP1, THBS1, TIMP2, TJP2, TLR4, TLR9, TMEM176B, TMEM184B, TMEM200A, TMEM97, TMPO, TNFSF13, TNFSF9, TNIK, TNK2, TNS3, TOP1MT, TOP2A, TOR4A, TOX, TRAM1, TREM2, TRIB1, TRIB3, TRIM23, TRIP11, TRIP13, TRPM5, TRPS1, TSEN2, TSPY1, TSSK6, TTK, TUBA4A, TXLNG, TYMS, TYW5, UBA3, UBALD2, UBE2N, UBE2T, UBE2V2, UBE4A, UCHL1, UFSP2, UGP2, ULK2, UNCX, UVRAG, VARS1, VGLL4, VPS37B, VSIG4, VSIR, VWF, WASHC3, WDR31, WDR44, WIPF2, WNT4, WSB1, WWC1, XDH, XPA, YPEL2, YY1AP1, ZBTB1, ZBTB18, ZBTB7B, ZEB2, ZMYM2, ZNF134, ZNF155, ZNF404, ZNF474, ZNF518A, ZNF536, ZNF830

Column: ADVS-8-2101458-s013.xlsx-S_Table_8_3_GSE21032-Unnamed_153
Caption: Supporting Table 8.3  Click here for additional data file
Genes (592): ABCC2, ACD, ACO2, ADAM11, ADRA1D, AGFG2, AGL, AHCYL1, AKR1C3, ALDOA, ALG12, ALKBH4, ALOXE3, ALX1, AMBP, AMD1, ANGPT1, ANKRD54, ANKS1A, ANXA2, AP5Z1, APBB2, APRT, ARGLU1, ARHGDIA, ARIH1, ARL6IP1, ASAH2, ASB9, ASGR2, ATF7IP, ATP1B3, ATPAF2, AVPR1B, AXIN2, B3GNT2, BHLHE40, BMAL2, BMPR1A, BNC1, BNIP3L, BOP1, BRWD1, BUB1, BUB3, C1QA, C2CD5, C3, C4A, CACNA1E, CAD, CALM1, CAPN3, CAPZA2, CASP7, CASZ1, CAV1, CBX6, CCDC88C, CCDC89, CCL20, CCL25, CCN1, CCNA2, CCR6, CD27, CD55, CD59, CDC25B, CDC42EP2, CDC42EP5, CDC42SE1, CDC50A, CDKN1B, CEACAM4, CEBPA, CELF2, CENPU, CEP57, CERS1, CERS2, CETN1, CHEK2, CHMP2A, CIMIP2C, CIT, CKLF, CKS2, CLDN4, CLDN5, CLEC3B, CLIC5, CLSPN, CLTC, CNTN3, COG5, COL11A1, COL12A1, COL7A1, CPNE8, CRACDL, CRIP1, CSGALNACT2, CSRNP1, CTDSP2, CTSC, CTSF, CXCL10, CXCL8, CXCR2, CYB5A, DACH1, DCTD, DCXR, DDIAS, DDIT4, DDR2, DDX20, DEK, DKC1, DMXL2, DNAH9, DNAJB6, DNAJC19, DNAJC7, DNM3, DPY30, DRC8, DUSP7, DYRK4, E2F2, E2F3, E2F4, EBF1, EEF1E1, EIF2S1, EIF5A, ELAPOR1, ELF4, ELOF1, ELP5, EMILIN2, ENDOU, ENO3, ENTPD6, EPB41, EPSTI1, ERCC3, ERG, ERI2, ERRFI1, ESR2, EXTL2, F2RL1, FABP7, FAM120A, FAM131B, FANCA, FAR2, FASTKD1, FBXL6, FBXO38, FBXO4, FBXO41, FCN3, FGF1, FGF18, FGL2, FHIT, FIBCD1, FICD, FIGN, FKBP4, FKBPL, FNBP1L, FNDC3A, FOXA2, FUCA1, FUOM, FZD7, GABARAPL1, GABRB3, GAGE2C, GAS1, GAS2L3, GDF9, GDPD3, GINS1, GJA1, GK, GLI2, GLIPR1, GMNN, GMPPA, GOT1, GPD1, GPR39, GRAP2, GRN, H1-2, H2BC9, HAMP, HAS2, HBEGF, HBP1, HBZ, HDAC6, HGF, HHEX, HK2, HLA-DMA, HMGCS2, HMX2, HOXA11, HP, HPD, HPGDS, HSDL1, HSPA5, HSPA8, HTR4, ID2, ID3, IFIT3, IGFBP4, IL11, IL22RA2, IL2RB, INCENP, INF2, IRS2, ISYNA1, ITGA5, ITGB1BP1, ITGB3, ITIH3, ITM2C, ITPR1, JAG1, JUN, KCNC4, KCND3, KCNJ14, KCNJ8, KCNN4, KISS1, KLF4, KLF9, KLHL20, KLHL22, KLK3, KLK8, KPNA2, KPNA6, KRT40, KRT8, LAPTM5, LAX1, LEMD1, LEP, LHB, LILRA6, LIMD2, LINGO4, LMNB1, LOX, LRPAP1, LRRC17, LRRC3, LRRC40, LSM10, LST1, LTB, LTF, LY6D, LYAR, MAB21L3, MACROH2A2, MANF, MAP2K1, MAP7, MAPK13, MARCKS, MAT1A, MATN2, MCAM, MCF2L, MCL1, MCRIP2, MDFIC, ME2, MED13L, MEIS2, MEST, METTL1, MIEN1, MMP16, MMP19, MPHOSPH6, MPRIP, MRPL42, MRTO4, MSRA, MTERF1, MTHFD1, MTHFS, MTSS1, MUTYH, MXRA5, MYB, MYC, MYLK, NAAA, NAP1L1, NAXD, NCOA1, NDC80, NDUFA8, NDUFAF1, NDUFC2, NDUFS8, NEDD9, NEK1, NEK2, NELFA, NES, NFAT5, NFKBIA, NFYB, NINJ2, NME2, NMNAT2, NMUR2, NOTCH4, NPHS1, NPR3, NR4A2, NT5DC1, NUDT11, NUDT13, NUP155, NUPR1, NXF1, OAS2, OAT, OGFOD3, OR4C13, OR8D4, OR9G1, OSR2, PABPC4, PAFAH1B1, PAFAH1B3, PAIP1, PARM1, PARP1, PARVA, PCCB, PCGF6, PCYT1A, PDCD5, PDIA6, PDLIM5, PEA15, PEX13, PFDN2, PFKP, PGLS, PHF3, PHLPP1, PHOX2B, PIAS1, PIK3R4, PIN1, PIP4K2B, PITX2, PKHD1L1, PLA2G4C, PLEKHA1, PMVK, PODXL, POLE2, POLK, POPDC1, PPP2R2A, PPP2R3B, PPP2R5D, PPP3R1, PRC1, PREP, PREX1, PRG2, PRKAG2, PRKAR1A, PRNP, PROS1, PRR15L, PRR5, PSG3, PSMA4, PSMB8, PSMD8, PSME1, PSME2, PSMF1, PTBP3, PTCH2, PTEN, PTGS1, PTGS2, PTPN14, PTPRB, PTPRJ, PTX3, QTMAN, RAB9A, RACGAP1, RANGRF, RAP1A, RAP2A, RASA4, RBM15, RCBTB2, RCOR1, RCSD1, RELCH, RETN, RFC5, RFX2, RGMA, RGS1, RGS18, RGS7, RLIG1, RNF103, RNF125, RPL19, RPL24, RPL36, RPS6KB1, RSAD2, RSKR, RUBCNL, RUVBL1, S100A12, S100A8, SAMTOR, SASH1, SCO1, SDC3, SDHD, SDR39U1, SEC13, SEC23B, SEC24A, SEC61G, SELENOM, SELENOP, SEMA3A, SEMA3B, SEMA4F, SERPINB2, SF1, SFN, SGK1, SH2B1, SH3RF3, SHANK2, SHLD1, SKI, SLC1A3, SLC25A19, SLC2A1, SLC2A6, SLC35B4, SLC35F6, SLC36A1, SLC38A10, SLC39A5, SLC41A2, SLC48A1, SLC4A1, SLC4A4, SLC60A1, SLC6A3, SLC7A1, SLC7A6, SLC8A1, SLC9A2, SLCO2B1, SMAD3, SMAD4, SMARCD1, SMC2, SMC3, SMC6, SMCHD1, SMPD2, SMPDL3B, SNRPA1, SNX11, SNX14, SNX5, SORL1, SP1, SP100, SPI1, SPINK2, SQSTM1, SRP54, SRSF5, SSBP4, SSU72, ST6GAL1, STARD3, STON2, STRIP2, STX6, SUMO3, SUV39H1, SYBU, SYDE1, SYMPK, SYNE1, SYS1, TAB1, TARBP1, TC2N, TCAF1, TCFL5, TCL1A, TEX11, THEM6, TJP1, TLR2, TMED2, TMEM176A, TMEM59, TMEM80, TNF, TOMM20, TRAPPC2L, TRIB1, TRIM22, TRIO, TSLP, TSPAN12, TSPAN31, TTC1, TTC12, TTLL6, TUBB2B, TUBB4A, TUBB4B, TWSG1, U2SURP, UBE2C, UBE2E1, UBE2E3, UBTD1, UCHL1, UCK2, UCN3, UFC1, UNC5A, URB2, UROS, USF3, UTP23, VAT1, VCAM1, VDAC3, VEZT, VLDLR, VPS45, WARS1, WDR18, WDR26, WDR45, WWP1, WWTR1, XK, XPOT, XRCC3, ZBED5, ZDHHC2, ZFAND4, ZGRF1, ZNF207, ZNF563, ZNF571, ZNF749

Column: ADVS-8-2101458-s013.xlsx-S_Table_8_3_GSE21032-Unnamed_154
Caption: Supporting Table 8.3  Click here for additional data file
Genes (578): AAGAB, ABCB11, ABHD14B, ACACA, ACAD8, ACKR1, ACSM2A, ACTA2, ACTN1, ACTN4, ADAMTS5, ADAMTS9, ADAMTSL4, ADD3, ADGRE1, ADPRM, ADRA2A, AEBP1, AGRN, AK1, AKIRIN2, AKR1C1, ALAS1, ALDH1B1, ALDH7A1, ALDOA, AMER3, AMOTL2, AMT, AMY1A, ANK1, ANK3, ANKH, ANKRD11, ANKRD33B, ANKRD36B, ANP32B, ANTXR2, APP, AQP1, ARAP2, ARFGAP1, ARHGAP17, ARHGAP22, ARHGAP24, ARMC2, ARPC1B, ASPM, ATG10, ATG101, ATRNL1, AURKB, AVL9, B3GNT4, B4GALNT2, BAG6, BARD1, BARX2, BCAS1, BCL2A1, BCL2L11, BCL3, BEX1, BGN, BMP8B, BNIP3L, BRS3, C19orf33, C1GALT1, CA13, CAAP1, CACNG7, CALCOCO2, CALHM6, CALM1, CALM2, CAMTA1, CANT1, CAP1, CARD10, CBLB, CBX2, CBX3, CCDC125, CCDC152, CCDC32, CCDC6, CCKAR, CCN2, CCNB1, CCNF, CCNG2, CCR7, CCT4, CD151, CD24, CD28, CD53, CD68, CDC20, CDC25B, CDCA7L, CDCA8, CDK1, CDK14, CDKL1, CDKN2D, CDYL, CEBPD, CELF2, CENPF, CENPK, CEP70, CGA, CHML, CHST4, CMBL, CMTM2, CNBP, CNOT12, CNOT6, CNOT6L, CNOT7, COA7, COL4A1, CORO1A, COX5B, CPN1, CPSF7, CPT2, CRIPTO, CSF2RA, CSRP2, CTCF, CTF1, CTSK, CUX1, CXCL10, CXCL6, CYP4X1, CYRIB, CYSLTR2, DAB2IP, DBT, DCTN2, DDR1, DDX39B, DGAT1, DHCR24, DHFR, DHRS3, DKK3, DNAH3, DNAJC21, DNM2, DPYSL2, DSP, DUSP1, EARS2, EDN1, EEF1AKMT3, EEIG1, EGR2, EIF1B, EIF4A1, EIF4G3, EMP3, ENO1, ENO2, ENTPD2, EP300, EPHA3, ERCC4, ERO1A, ESCO2, ETNK1, ETS1, EXOC7, EXOSC4, EZH2, F2R, FAM89B, FANCI, FANCM, FASTKD2, FBXO3, FEM1B, FFAR1, FGB, FGF9, FGFR1, FGFR2, FILIP1L, FLT3, FMO4, FNTA, FOXRED2, FSCN1, FSHR, FSTL1, FUCA1, GAB1, GALK1, GALNT4, GAS6, GATM, GCA, GDNF, GDPD1, GFPT2, GGA2, GGT5, GINS3, GNA13, GNAI1, GNAS, GNG10, GOT2, GPD2, GPR65, GPS1, GPX4, GREM2, GSTK1, GUCY1A2, H2AX, H4C12, HAAO, HADH, HAS1, HAX1, HDAC2, HDAC9, HDGF, HES1, HEY1, HLA-DMB, HLA-DQB1, HMGA2, HMGB2, HMGN4, HMMR, HNF1B, HOOK2, HOPX, HOXA2, HOXB6, HOXC13, HOXC6, HS3ST2, HSBP1, HSPA4L, HSPA8, HSPG2, ICAM3, ICAM4, IDO2, IFIT1, IFT57, IKBIP, IL10, IL1B, IL1R2, IL4, IL4R, ILRUN, INPP5D, INSIG1, INTS6, IRAK3, IRF8, IRF9, ISOC1, ITIH2, ITPK1, JPT1, KATNA1, KCNJ9, KIDINS220, KIF23, KIFC1, KLF9, KLHL24, KPNA2, KRR1, KRT80, KTN1, LAMA2, LCN2, LDLR, LECT2, LEF1, LEPROT, LIF, LOC389831, LRRN2, LSM2, LY9, MAG, MAGED1, MAOA, MAP1A, MCM4, MCM7, MCM8, MET, MIX23, MKI67, MLLT11, MMD, MMP17, MMRN1, MMS22L, MRPL37, MST1R, MT2A, MTCL1, MTOR, MVB12B, MXRA7, MYH9, NAIP, NBR1, NDUFA7, NDUFC1, NDUFS7, NECTIN3, NFATC1, NINL, NLRP1, NOB1, NOX4, NPC2, NPPA, NPR2, NSD2, NSDHL, NSFL1C, NUP54, NUP85, NUSAP1, OASL, OGA, OLIG2, OPRK1, OR4C12, OR4X1, OTP, P4HB, PAM, PAQR3, PAX3, PBX1, PCDHB13, PCDHB5, PCGF3, PDE4D, PDGFA, PECAM1, PERP, PEX11A, PEX19, PFN2, PGGT1B, PGM1, PHTF2, PIF1, PIK3R1, PIP5K1A, PITPNB, PKMYT1, PLAUR, PLCXD3, PLEK2, PLK4, PLSCR1, PMM1, POP5, PPAN, PPARA, PPFIA1, PPIL1, PPM1G, PPOX, PPP1CA, PPP1R10, PPP2CA, PPP2R5C, PPP2R5E, PPY, PRC1, PRDM15, PRDX1, PRELP, PREP, PRKG1, PRMT2IP, PROM2, PSEN2, PSG7, PSMD9, PSME2, PSMG1, PSPN, PSRC1, PTBP3, PTH1R, PTK2B, PTPRC, PTPRE, PTPRO, PYGL, PYGO2, PYHIN1, R3HDM4, RAD18, RAMP3, RAP1B, RAPGEF2, RARB, RASL10A, RASSF9, RBCK1, RBM10, RBMS3, RBP7, RECK, REEP2, REPIN1, RFC1, RFC4, RFWD3, RGS12, RGS2, RGS3, RHAG, RIGI, RMDN3, RNASE4, RNF130, RNF135, RNF138, RPAIN, RPL19, RPL21, RPS19, RPS25, RPS6KA1, RPUSD4, RRP9, RUFY4, RUSC1, S100A2, S100A9, SAMD10, SDCBP, SDR9C7, SEC61A1, SEMA3B, SEMA6A, SFPQ, SIAE, SINHCAF, SIPA1L1, SIRPA, SIVA1, SKA3, SLC15A3, SLC16A3, SLC16A4, SLC22A9, SLC24A5, SLC25A14, SLC25A16, SLC25A22, SLC25A36, SLC25A44, SLC38A1, SLC39A9, SLC4A2, SLC4A7, SLC52A2, SLC5A3, SLC5A6, SLC6A11, SLC6A4, SLC7A1, SLFN12L, SMC4, SMC5, SMURF1, SNAPC1, SNRPD1, SOCS2, SORT1, SOX15, SPESP1, SPG7, SPIRE1, SPOPL, SRP68, SRSF1, SRSF3, SRSF9, SSH3, ST6GALNAC6, STAMBPL1, STAT1, STIL, STX3, SUCO, SULT2B1, SYCP3, SYDE1, TAGLN2, TBC1D31, TBCCD1, TCF12, TCN2, TENT5C, TFPI, TFPI2, THBD, THBS1, TIA1, TIMP1, TIMP3, TLN1, TLR3, TMED5, TMEM131L, TMEM158, TMEM165, TMEM200A, TMEM273, TNFAIP3, TNFSF11, TPGS1, TRA, TRAF3, TRAPPC4, TRIM21, TRIP13, TRMT10B, TUFM, TVP23B, UBE2M, UBXN4, UGT3A1, UPK1A, UQCRC2, USH1C, USP12, USP19, USP2, USP46, VCAM1, VIM, VPS13C, VPS35, VSIG4, WDR26, XRN1, YES1, YIPF2, YJU2B, ZBTB48, ZFYVE28, ZNF16, ZNF248, ZNF292, ZNF304, ZNF441, ZNF550, ZNF593, ZNF678, ZNF710, ZPBP

Column: ADVS-8-2101458-s013.xlsx-S_Table_8_3_GSE21032-Unnamed_155
Caption: Supporting Table 8.3  Click here for additional data file
Genes (585): ABCA1, ABHD14A, ABTB3, ACO1, ACSL6, ACVR1B, ACVRL1, ADAM17, ADAP2, ADCK5, ADGRA3, ADIRF, ADRA1D, AFG2A, AGO2, AHSG, AKAP12, ALDOC, ALOX5, AMPD2, ANAPC7, ANK3, ANKEF1, ANKRD55, ANKS1A, ANO1, ANP32A, AP1B1, APCDD1L, APOBR, ARAF, ARHGAP42, ASXL2, ATF1, ATF5, ATP11C, ATP2A2, ATP5PB, ATP6V0C, ATP6V1C2, B4GALNT2, BAX, BCAT1, BICD1, BNC2, BUB1, C1QTNF4, C21orf91, CAMSAP2, CATSPERZ, CBL, CBX5, CCL2, CCNDBP1, CCNL1, CCR8, CCT3, CCT5, CD40, CD79A, CD93, CDC42EP3, CDC6, CDCA2, CDH1, CDK2AP1, CDK7, CEACAM16, CELSR1, CENPV, CHD3, CHRNA7, CHST11, CHST12, CHST5, CHTOP, CIAPIN1, CIDEA, CITED4, CKS1B, CLCA1, CLDN10, CLEC12A, CLEC2L, CLEC7A, CNOT3, CNPY2, COL13A1, COPRS, COX5B, COX7A2, COXFA4, CP, CPA3, CPPED1, CRABP2, CREB3L4, CRIP1, CRIP2, CRISP3, CSF3, CSNK1D, CSPG4, CTHRC1, CTNNA1, CTNNAL1, CTNND1, CTSS, CXCL11, CXCL12, CXCL2, CXCR4, DAB1, DAG1, DBI, DCDC2, DCLK1, DGCR2, DGKA, DGUOK, DMRTC1B, DNAJA1, DNAJB9, DPAGT1, DPH2, DPP3, DPYSL5, DRC11, DSN1, DTNBP1, DUSP1, DUSP3, DUSP4, E2F3, ECM2, ECT2, EGLN1, EHMT2, EI24, ELOVL3, EMILIN1, EML1, EMP2, ENTPD5, EPHX2, ERBB4, ERH, ERP44, ESRRB, EZHIP, F2RL1, FAR2, FAS, FCAR, FEN1, FFAR3, FGF5, FLI1, FLRT3, FMN2, FOS, FRMD4B, FTH1, FYN, G2E3, GABARAPL1, GALNT14, GALNT2, GAMT, GCHFR, GDF15, GGH, GH1, GLMP, GLRX3, GMNN, GNAL, GNB4, GNG11, GPC5, GPRC5C, GRAMD1B, GRIP1, GSTA4, GSTCD, GSTT2, GUCY1A1, GYS1, H4C16, HADHA, HAT1, HBD, HBM, HBP1, HDIP1, HECTD1, HERPUD1, HHEX, HMGB2, HMGN2, HNRNPA1, HORMAD1, HOXB2, HOXB8, HOXD8, HS6ST1, HSD17B6, HSPA4, HTR2C, HUS1, HYOU1, ID1, ID2, IFIT2, IGFLR1, IL12RB1, IL1RN, IL34, IL4R, ILF3, IMMP2L, INAVA, INSL3, INTS2, IPO7, IRF4, IRS2, ITFG1, ITGAX, ITGB7, ITSN1, JMJD6, JPT1, JTB, KCND1, KCNJ10, KCNJ2, KCNJ8, KCNMA1, KCNQ2, KCTD15, KHDRBS3, KIF11, KIF4A, KIF5B, KLHL14, KLHL7, KLK12, LANCL1, LAT, LDHB, LEPROT, LGALS8, LHCGR, LIMK1, LIMK2, LNX1, LOX, LPGAT1, LPP, LSM2, LSS, LTK, MAP2, MAP2K4, MAP3K15, MARCKSL1, MBD2, MBNL2, MBTPS2, MCAM, MCL1, MCM10, MCU, MDM2, ME1, MEGF8, METTL25B, METTL9, MGAM, MICB, MICOS13, MID1, MIF, MIGA2, MKI67, MKRN1, MMD2, MMP19, MNMIP1, MPO, MRFAP1, MRPL20, MRPL4, MRPL57, MSI2, MSR1, MT2A, MUC1, MX1, MX2, MXRA7, MYO6, NAP1L5, NARF, NCAN, NCR3LG1, NDUFA3, NDUFC2, NEDD4L, NEGR1, NELFA, NF1, NFKB2, NFKBIA, NHERF1, NOS1AP, NQO1, NR1D2, NR2E1, NR4A2, NSD2, NTAQ1, NTS, NUDT11, NUFIP2, NUMA1, OBSL1, OGA, OLFML1, OLIG2, OPA1, OR51V1, OSER1, PABPN1, PAFAH1B1, PCID2, PCSK5, PDIA5, PDIA6, PDK2, PDK3, PELI1, PEX11A, PFDN6, PGD, PGM2, PI3, PIK3R1, PIM2, PKM, PLAAT3, PLAGL1, PLEKHG3, PLEKHO1, PLIN3, PLK1, PLK4, PLPP3, PLS3, PLXDC1, PMEPA1, PMP22, POFUT3, POLR3F, POP7, POPDC2, PPIA, PPM1B, PPP1CC, PPP1R2C, PPP1R3C, PPP2CB, PPP2R5B, PPP2R5C, PPP3CA, PRC1, PRDM14, PRDM6, PRELID3B, PRELP, PREX1, PRKAR1B, PRKCA, PRKCB, PRKG2, PRP4K, PRPF19, PRPF40A, PRPSAP1, PRR11, PRSS16, PRUNE1, PSMD10, PSMD6, PSMD8, PTH, PTPRE, PYGL, PYM1, QPCT, QSER1, RAB6B, RABEP2, RAD51, RAD54L, RAD54L2, RAD9A, RAPGEF2, RARB, RASAL3, RBBP6, RBM19, RBM47, RBP4, RFX1, RHEB, RHO, RNASE6, RNF4, RNMT, RPF2, RPL13, RPL22, RPL26L1, RPL30, RPS21, RRBP1, RRS1, RSU1, RTKN, RWDD4, SACK1F, SARAF, SAT1, SCAF4, SCRIB, SDC4, SDCBP2, SDHC, SDS, SEMA3C, SERPINB1, SERTAD3, SHCBP1, SHMT1, SKIL, SLC13A2, SLC13A5, SLC17A2, SLC1A5, SLC22A7, SLC25A18, SLC25A5, SLC35G1, SLC38A2, SLC39A1, SLC39A10, SLC39A14, SLC5A1, SLC6A12, SLC7A7, SLCO1B3, SMAD4, SMARCC1, SMC3, SMC4, SMCHD1, SMCR8, SMTN, SNPH, SNRPD2, SNRPN, SOCS1, SOCS2, SOX9, SP2, SPDYE3, SPI1, SPOCK2, SQSTM1, SRD5A1, SRGN, SRP72, SRPK3, SSB, SSR4, SSRP1, ST3GAL5, ST8SIA4, STAM, STAMBPL1, STING1, STK17B, STK4, STMP1, STX7, SUCO, SYT2, SYT3, TAF12, TANK, TBCD, TBL1XR1, TBR1, TCEAL2, TCIM, TDRKH, TEX264, TFAP4, TFF3, TFPI, TGFBR3, TGIF2, THAP6, TIA1, TIAM1, TIMM17A, TIMM22, TK2, TMED5, TMEM123, TMEM131, TMEM87B, TMSB10, TNFAIP3, TNFRSF25, TNFSF10, TNPO2, TOP1, TOP2A, TP53, TPD52L3, TPM1, TRIM16, TRPC7, TSC2, TSC22D3, TSPYL1, TSR1, TTC39B, TTK, TTLL5, TUBA1B, TUBB2B, TUBGCP2, TXNL4A, UBAC1, UBC, UBE2C, UBE2Q2, UBE2QL1, UBXN2A, UGT1A6, UQCR11, UVSSA, VAMP5, VAV1, VDAC1, VPS37B, WDR20, WIPF1, WNT10B, WNT3, WRN, WSB1, XCL2, XRN1, YARS1, YWHAB, ZBED1, ZBTB1, ZBTB21, ZCCHC10, ZFHX4, ZMYND19, ZMYND8, ZNF260, ZNF282, ZNF395, ZNF440, ZNF444, ZNF445, ZNF608, ZNRF4

Column: ADVS-8-2101458-s013.xlsx-S_Table_8_3_GSE21032-Unnamed_156
Caption: Supporting Table 8.3  Click here for additional data file
Genes (572): AASS, ABCD3, ABCG4, ACAD9, ACLY, ACSL3, ACTB, ACYP1, ADCY1, ADGRA2, ADGRE2, ADH5, ADORA2B, ADPRM, AFF3, AGPAT3, AGR2, AIP, AKAP12, ALG6, ALOX5AP, AMDHD2, AMPD2, ANKRD10, ANKRD17, ANKRD27, ANLN, ANXA2, APAF1, ARF6, ARHGAP11A, ARHGAP15, ARHGAP17, ARHGEF10, ARPC1A, ARSJ, ARTN, ASB1, ASB13, ATF2, ATF5, ATG16L1, ATIC, ATP13A2, ATP1B3, ATP2B1, ATP6V1A, ATP8A1, ATXN7L3B, B3GNT2, B3GNT4, B9D1, BACE2, BCAN, BCKDHA, BCL6, BEX1, BMAL1, BNC2, BRF1, BRI3BP, C2orf42, C8orf34, CACNA2D2, CAMK1D, CAMK2N1, CASQ1, CBFB, CBX5, CCDC88A, CCL23, CCL3, CCM2, CCNB2, CCPG1, CCT5, CD44, CD47, CD84, CDA, CDC25B, CDC42EP1, CDC45, CDC50B, CDH1, CDH10, CDH24, CDK2, CDKN1A, CDS1, CEACAM1, CEL, CELSR3, CENPA, CENPF, CENPT, CERT1, CES3, CHCHD7, CHD4, CHST8, CIITA, CIZ1, CKAP4, CLDN2, CLOCK, CLVS1, COL12A1, COL18A1, COPS7A, CORO1A, CORO2B, COX7C, CPT1A, CPTP, CR1, CRACDL, CREBBP, CSNK1E, CSNK2A2, CTBP1, CTBP2, CTDSPL2, CTSB, CXCL5, CYP2R1, CYP4A22, CYSLTR1, CYTH1, DCK, DCSTAMP, DDIT4, DDX39A, DDX3Y, DEPDC1, DEPP1, DHCR24, DHRS2, DIDO1, DLGAP3, DNAI7, DNAJC4, DSCAML1, DUSP18, DUSP19, DYNC2I1, E2F3, E2F5, EBPL, EGR1, EIF2B2, EIF4G3, ELK3, ELL, EMG1, ENO2, ENTPD3, EPHX1, EPS8, ERMP1, ESPL1, ETNK1, ETV4, EVI5, EXOC8, EYA4, FAAP100, FABP9, FAM107A, FAM111A, FAM120C, FAM91A1, FANCA, FBLN2, FBXW9, FFAR2, FHAD1, FMR1, FPGS, FRAT2, FZD2, GABPB1, GABRB3, GABRE, GARRE1, GATM, GFOD2, GGH, GH1, GH2, GJB5, GLRX, GNA11, GNA13, GNAI1, GOLGA2, GORASP1, GPR180, GRAMD1B, GRB2, GRIN2A, GRK3, GRPEL1, GSDMC, GSR, GSTO1, GSTZ1, GTF2I, GUCY1B1, H1-2, H4C12, H4C15, H4C3, HADH, HBP1, HDAC1, HDAC3, HDAC9, HECTD2, HELT, HGH1, HIP1, HMBS, HMGB3, HMGCL, HMGCR, HMOX1, HNF1B, HOOK1, HPF1, HSPA4, HSPH1, ICAM2, IER2, IFI27, IFI30, IFI44, IFNGR1, IGF2, IGFBP2, IGFBP5, IGFBP6, IL17RD, IL18R1, IL20RA, IL36G, INO80D, IRF4, ITPRID2, KCNJ11, KCNJ3, KCNJ8, KCNQ3, KCNU1, KCTD10, KDM5A, KIF5C, KISS1, KLF2, KLHL20, KLHL21, KNG1, KRT80, LAMP2, LAMP3, LAP3, LCP1, LGALSL, LILRA2, LIMCH1, LIMS1, LRP5, LRPPRC, LRRC15, LRRC4C, LRRFIP1, LY9, MACROH2A1, MAN1A1, MAP2K3, MAPKAPK3, MBP, MCM3, MCM6, MEN1, MFSD11, MIOX, MIS18A, MKI67, MLF1, MMP2, MMP9, MPPED2, MT1F, MTF2, MUC3B, MX2, MYB, MYCL, MYL4, MYLIP, MYO10, MYO5C, NAPSA, NAXD, NDRG4, NDUFA6, NDUFS1, NDUFS3, NEDD4L, NEFL, NEU1, NEUROG1, NFE2L1, NFKB2, NHERF1, NOAZFP, NPBWR2, NR3C1, NR4A3, NUAK2, NUCB2, NUMA1, NUPR1, NUSAP1, NUTF2, OAZ2, OFD1, OGFR, OGT, OPN1SW, OPTN, OR6C65, OR7C2, OR8D1, OSMR, P2RX4, PAK6, PAPPA2, PARK7, PARP1, PARP9, PAWR, PAX6, PBX1, PCK1, PCM1, PCOLCE2, PDGFB, PDZRN3, PECR, PENK, PGM1, PGRMC2, PKD2, PKMYT1, PKP4, PLA2G4D, PLAAT4, PLAC1, PLD1, PLEK, PLEKHA2, PLPP3, PLS1, PLS3, PLXDC1, PMF1, PMP22, PNPLA7, PODXL, POGLUT1, POLA2, PON1, PPA1, PPL, PPME1, PPP1R15A, PPP2R1A, PRELP, PRG2, PRIM1, PRKAG2, PRKCI, PRKCQ, PRKD2, PRKDC, PRKG1, PRMT2, PRMT8, PRR11, PSD, PSD3, PSMA6, PSMC1, PSMC6, PSMD11, PSRC1, PTAFR, PTEN, PTGFR, PTPRM, PUM3, PVALB, PVRIG, QKI, RAB3GAP1, RAC2, RAD51AP1, RALGAPA2, RANBP2, RBBP4, RECQL, RECQL4, REEP1, REL, REST, RFC3, RFX7, RGS14, RIDA, RIGI, RIPOR1, RNASE8, RNASEH2C, RNF6, RNGTT, RORC, RPL10A, RPL23A, RPL38, RPP40, RPS9, RRBP1, RRP7A, RTL8C, RTN1, RTN2, RUNX2, S100A13, SAP30, SASH3, SAT1, SC5D, SCML1, SCN3A, SDC1, SELP, SEMA3B, SEMA3D, SERPINE1, SFMBT2, SGPP1, SKP2, SLC11A2, SLC12A8, SLC16A4, SLC18A2, SLC1A2, SLC25A29, SLC26A9, SLC27A3, SLC28A3, SLC2A6, SLC33A2, SLC35B3, SLC35D2, SLC35E3, SLC37A1, SLC37A4, SLC38A2, SLC45A4, SLC5A2, SLC9A2, SLC9A9, SLCO4A1, SLPI, SMAD1, SMAD2, SMIM14, SNAP25, SOD1, SOD2, SOS1, SOX12, SOX4, SOX5, SP100, SPARC, SPATA13, SPATA2, SPP1, SPRED2, SPRR3, SPRY3, SPTLC2, SQSTM1, SRPRA, SRSF11, STAB2, STAR, STAT3, STK24, STK3, STMN1, STXBP1, STXBP6, SULF1, SULT2B1, SUPT4H1, SYDE1, SYNGR4, TAC1, TBC1D2B, TELO2, TENT4A, TENT5A, TGFBR2, TGIF1, TIMM17A, TLE1, TLR6, TM7SF3, TMED5, TMEM109, TMEM208, TMEM255A, TMX4, TNRC6B, TOMM20, TOMM70, TP53INP1, TP63, TPM4, TRAF3IP3, TRAK2, TRIB3, TRIM29, TRIM7, TRIP12, TSFM, TSHB, TTLL4, TUBA4A, UBA52, UBC, UBE2C, URI1, USB1, USH1C, UTP3, VAPA, VASH1, VAV3, VEGFC, VGLL3, VLDLR, VNN1, VPS29, VTA1, WDR19, WWTR1, ZC3H7B, ZFP36, ZFP62, ZMYM6, ZNF226, ZNF32, ZNF587, ZNF593, ZNF700, ZNF91
